Paper: PMC10002549
Source: Rummagene, which extracts columns of genes from supplementary tables. Genes are given as human symbols even where the study used another organism, and not in the table's order.

Column: jcm-12-01825.nxml--New_Class
Caption: contains 9693 images: 7754 in the train set and 1939 in the test set (**Table 3**)  Resident dataset: Numerical description of the train and test setsLabelC0C1C2C3C4C5C6C7C8C9C10C11C13C14C15C18C19C22C25C27C29C32
Genes (20): BBS9, C12orf57, C2, C3, C4A, C5, C6, C7, C9, CD82, CKLF, MIEN1, NUCLEOLIN, PLAC8, POLR3E, POLR3F, POLR3G, POLR3H, SUPT20H, TBL1XR1

Column: jcm-12-01825.nxml--Train_Set
Genes (13): BBS9, C12orf57, C2, C3, C4A, C5, C6, C7, C9, CKLF, PLAC8, POLR3H, SUPT20H
